Paper: PMC11390650 (part 1 of 2)
Gene lists read by software from the paper's tables and supplementary files (Rummagene). Names were converted to human gene symbols, whatever the organism studied; row order is not kept.

Column: Table_1.xlsx-Fig_S1A-D-gene_human
Genes (227): HNRNPL, MAP4K2, FDX2, PHF1, DDX3X, ZSWIM8, ILF2, GTF3C2, ADCY6, JTB, VPS52, DGKZ, XRCC1, HNRNPH1, RPP21, MMS19, BRMS1, SRRM1, POGLUT2, POLR3GL, ERCC3, GPAA1, CRTC2, MDP1, RPS6KB1, PLK3, FAAH, CARMIL3, EEF1A1, ILK, EML3, PPP1R16A, EIF6, PLPPR3, TRAF4, STOML2, UBL5, SLC2A6, RPL13A, APBB1, ISYNA1, RPL4, SSBP4, TCEA2, RNF40, IMP4, WDR90, PAXX, MARS1, AFTPH, DRAP1, APEH, ATP13A1, HSF1, GFUS, CTU2, TMEM208, GRK2, SALL3, MEN1, DLG3, AP1G2, CAMK2B, IFFO1, PRMT5, SHFL, SKIC2, RPL13, RASSF7, NSD1, RABGGTA, CNBP, INTS11, GRINA, THOC1, DENND6B, TSPAN31, PSMC4, MAGED1, RPL10A, BLVRB, CHTOP, PTPRF, IKBKB, NIT1, FXR1, ATG4D, SLC25A39, DDX51, C1orf159, PIANP, TRMT112, NXF1, MGAT4B, MYBBP1A, USE1, BRPF1, SLC29A1, NONO, PSME1, RACK1, RAD9A, CPSF1, FARSA, CAMKV, RBM25, NRBP2, GSS, PSRC1, FTH1, ARHGEF1, ATG16L1, SMARCD3, MIIP, TRO, FIBP, PNKP, PSMD4, PNISR, NDUFV1, AAMP, ABCD4, ADAMTS10, TLE2, CLK1, ANKRD54, METTL17, METTL25B, CHD2, CTPS1, SRSF7, AACS, EPB41L2, FTSJ3, DVL2, SNRPA1, HDAC3, PFDN5, SLC25A11, INTS3, NARS1, SF3B1, CDC23, ZBTB35, MAP7D1, LY6H, ADCK5, ANAPC5, METTL23, RNASEH2A, HNRNPM, MAF1, ASPSCR1, RPS16, HAX1, RHOT2, COQ6, PRPF40B, CPNE1, PAF1, METTL3, SLC27A1, FASTK, RPS6KB2, RUSC1, RPL10, NKIRAS2, MTF2, LUC7L, PLEKHJ1, COMTD1, CENPT, IFRD2, BECN1, G6PC3, AMBRA1, HIRIP3, MBD6, UQCRC1, CHD4, TPP1, TRPM7, TRIM28, TBC1D25, SMARCC2, RAB4B, UBXN11, CNTN2, PHKG2, TMEM259, PSMB10, ARGLU1, SCRIB, PRR14, BRAT1, TIAL1, TMEM161A, CCNL2, SEPTIN4, CELF3, TBCE, STK11, SNX32, CEP170, TBC1D20, DDX5, RHBDF1, CDK16, DDX41, RGS2, AKAP8L, RAB24, QTRT1, FUS, TGFB1I1, MED12, CTSA, ANK1, P3H1, ABHD14A-ACY1, PIDD1, FAM133B, YPEL4, NPR2, ABHD11, DPP7, SNX17

Column: Table_1.xlsx-Fig_S1A-D-gene_name_human
Genes (228): SMARCD3, FTH1, TMEM259, IKBKB, ANKRD54, CTU2, NPR2, SLC27A1, FAAH, TBC1D25, FUS, TRIM28, CAMK2B, NRBP2, TSPAN31, AKAP8L, IFRD2, PSME1, PNKP, MAP4K2, SRRM1, MYBBP1A, PFDN5, EEF1A1, RAB24, CPNE1, PLK3, MARS1, GPAA1, STK11, CLK1, METTL25B, DDX3X, ABCD4, TMEM208, MBD6, RUSC1, RPS16, DRAP1, TRPM7, TMEM161A, METTL23, BRMS1, PRMT5, P3H1, SF3B1, TBC1D20, CDK16, ATG4D, DVL2, EML3, ADAMTS10, STOML2, PRR14, CENPT, RPS6KB1, MTF2, PSMC4, CRTC2, CEP170, NPEPL1, DDX41, DDX51, NDUFV1, UQCRC1, GFUS, CELF3, TCEA2, ILF2, PAXX, SNRPA1, HDAC3, CNBP, RBM25, PPP1R16A, RPL10, TGFB1I1, METTL3, ATP13A1, G6PC3, SEPTIN4, GRINA, RASSF7, ABHD11, TPP1, DPP7, ANK1, PLEKHJ1, RAB4B, IMP4, PHF1, SSBP4, FASTK, BLVRB, NARS1, LY6H, MAP7D1, SLC2A6, ANAPC5, PIANP, INTS3, BRAT1, MED12, RABGGTA, USE1, FXR1, RPP21, TIAL1, DDX5, C1orf159, FTSJ3, DGKZ, AP1G2, SRSF7, UBXN11, PTPRF, POGLUT2, ILK, SNX32, BECN1, APEH, AFTPH, FDX2, CAMKV, PSMD4, RHOT2, TRMT112, RACK1, CARMIL3, HNRNPH1, HAX1, PLPPR3, MEN1, COQ6, CPSF1, MAF1, SKIC2, PSRC1, ZSWIM8, JTB, PAF1, DENND6B, ATG16L1, GTF3C2, XRCC1, MAGED1, ASPSCR1, CNTN2, HIRIP3, AACS, ARGLU1, RPL13, RPL10A, RPS6KB2, SLC29A1, YPEL4, TRAF4, METTL17, THOC1, ARHGEF1, MMS19, SHFL, CDC23, IFFO1, SALL3, NONO, SMARCC2, TBCE, VPS52, FIBP, HSF1, CHTOP, GRK2, WDR90, MIIP, MGAT4B, FARSA, TLE2, RPL13A, RGS2, APBB1, LUC7L, CTPS1, RAD9A, NKIRAS2, RNASEH2A, RNF40, PIDD1, HNRNPM, POLR3GL, SNX17, SLC25A11, ABHD14A-ACY1, FAM133B, BRPF1, NSD1, NXF1, GSS, EPB41L2, PNISR, PHKG2, NIT1, ADCK5, CHD4, ISYNA1, SCRIB, QTRT1, MDP1, HNRNPL, CCNL2, CHD2, TRO, UBL5, PRPF40B, AMBRA1, SLC25A39, DLG3, PSMB10, COMTD1, INTS11, RHBDF1, AAMP, RPL4, ADCY6, CTSA, ZBTB35, ERCC3, EIF6

Column: Table_1.xlsx-Fig_2B-gene_human
Genes (596): UBE2H, SDK2, ESYT2, VRK1, CLK2, PAN3, UNC5D, TBC1D13, STAG2, SUZ12, STK38, SSR1, MTCL1, FMNL2, SH2B1, KANSL1, PTBP1, CHTOP, NAV1, SNRPA1, DMD, UBN1, CIAO2A, MARK2, CADM3, GPCPD1, CNEP1R1, ARNT, ELAVL4, NSD2, CPEB2, WDR35, ENTR1, CRTC2, ACIN1, RCC1, SENP5, SNRNP70, KDM1A, TACC2, CPNE5, UNC79, PLOD2, SHANK1, KMT5C, CLIP1, MAP3K9, SORBS1, DNM1L, POLDIP3, PLPP1, CAMK2G, SLC4A7, TOM1, YDJC, DZANK1, DDX42, DPF2, SORBS2, ITSN1, TIA1, ERBIN, NEURL4, ATG2A, ODF2, EHMT1, RIF1, NCS1, NCOR1, DLST, SEMA6C, FMNL1, ABLIM1, PCDH19, NAF1, AGAP1, FNIP2, SUCO, ARFGAP1, ANXA7, ZDHHC5, DCTN4, WIZ, ROCK1, FBXL16, MYEF2, CLIP2, CLASP1, CNOT4, PHF8, SEC31A, EDEM3, SLAIN1, DLGAP4, MCRIP2, GPBP1, OGDH, PTPRK, CPEB4, LMBR1L, TNRC18, PMM1, TMEM87B, ROBO1, AKAP8, ARHGAP18, TCF12, RELN, ATP11B, RBFOX3, ODF2L, PTGES3L-AARSD1, FAM184A, PSAP, GAPVD1, DIS3, WNK1, TSR1, PPFIA2, PCBP2, DCAF8, LETMD1, ABLIM2, TRA2B, EP400, TCERG1, FAM171A1, ACACA, SRSF6, EMSY, ARHGAP21, NEDD4L, R3HDM1, POLR1H, TPD52L2, ELAVL2, STXBP2, SOCS7, CLK1, CXXC4, LDLRAD4, ATF2, SLC38A2, VLDLR, MARK1, LRCH1, MAP4, PHLDB1, ZFYVE21, SLC25A25, NADK, SLC66A2, RERE, SGCE, FGFR1OP2, GRIA4, CARMIL1, SMAD2, NFYA, ATP13A3, SLC6A17, CACFD1, BCL9L, POLB, RIMS1, NRIP1, KCNMA1, GRAMD1B, GRAMD1A, ARHGEF1, MACF1, RBBP9, SYT7, NLGN2, MARK3, MLXIP, SLMAP, CCNL1, ELMO2, KAT5, ADGRL1, GOLGB1, FNBP1, NDST1, TXLNA, ARMC8, SHF, EVI5, TEAD1, STIM1, SPIRE1, KLHDC10, HNRNPDL, TLK2, PRPF39, PFKFB4, RAB3GAP1, RBMS3, ATE1, ADAM23, RTN4, CEP43, COL11A1, ZNF286A, CAMSAP2, SMARCC2, DOLPP1, RSRP1, TOP3B, PSMD5, CD200, XYLT2, KIF21A, FAM131A, OXR1, UBAP2L, FKBP14, MINDY3, MAGI2, RHOQ, ABI1, PRKCG, INTS10, CAMK2D, SRRM4, ADPGK, ATG16L1, CSTF2, CCNT2, SMURF2, NR2C2AP, MAP7D1, CCDC30, CBFA2T3, SLC25A19, SRRT, ASAP1, FBXW11, PCM1, UBP1, ZC3H14, AKAP8L, ANK1, DGKQ, ZFAND3, ITGA3, TLN1, USP37, MEF2A, MIA2, RGS7, ABLIM3, SLC37A4, MTMR1, AFF4, ZC3H18, ANKIB1, TPM3, G2E3, TNFRSF12A, CACNB4, NAXD, CDK11B, BRD10, CACNA1A, FAT1, PCDH17, GALNS, DCUN1D5, LSM14A, MGRN1, KIF1B, GSE1, POGZ, SETD3, AUTS2, FIP1L1, TRRAP, HS6ST2, AGAP3, UHRF2, PPP1R12A, CHFR, ATP6V1H, ACSF3, PPP3CA, DOCK4, EXOC7, ARVCF, PITPNM2, APBB2, NIN, IGHMBP2, DAAM1, TUT7, TRIO, SMURF1, NSMF, RAPGEF6, NRCAM, ZFYVE27, QTRT2, VPS26A, MTMR14, CAMK1G, MED23, RBCK1, BLTP1, DNAJC13, DIAPH1, MCF2L, SLC4A10, BPTF, CLASP2, KMT2E, PI4KB, MATCAP2, SEC14L2, DNAJA3, PATZ1, DHX33, PTPRF, SRSF7, DENND1A, MPDZ, TAC1, ABI2, MADD, SHKBP1, RGS12, RBM5, CLK4, MBTD1, EIF4G1, TNRC6A, LRIF1, FNBP1L, CNOT2, PTPRS, ESCO1, NECAP1, NISCH, TBC1D23, DPP9, TNK2, SAP130, MFF, DLG2, AFTPH, EPS15L1, HECW1, CDC42BPA, RGS8, MARCHF7, MTFR1, ZC3H7A, RPRD2, VKORC1L1, RASA2, ECHDC2, AMBRA1, SRSF11, FLNA, MARK4, ARHGEF12, MOB4, ADAM22, GRIA3, NSFL1C, AHCTF1, CCSER2, HNRNPM, KCNQ2, FLOT2, CARMIL2, SGIP1, RBM26, EED, SENP6, NKTR, PFKFB2, SIPA1L2, FIS1, ASAP2, MYH10, LMAN2L, MOSPD1, FAM168A, FAM13B, C2CD5, OSBPL6, TCF4, KMT2B, UBAP2, MPP3, CARD19, GTPBP8, PTPRD, NRXN2, UBA3, MTSS1, TRA2A, CDK8, SPATS2L, VCAN, SETD5, IQSEC1, ITPRID2, ATP2B1, SYNRG, DDHD1, MAPKAP1, PPP4C, CTTN, DCTN1, MEF2D, ACTN4, PTK2, PUF60, ZNF142, RAPH1, SETD4, HERC4, ZDHHC20, ATXN7L1, GZF1, FRY, ADD1, RGS6, CLOCK, BRSK2, SLIT2, NRBP1, PBRM1, TRMT2B, CYRIB, ZFAND6, CEP57, EHBP1, MAP3K4, KLC1, ILF3, ANKRD10, TRIP12, LCORL, SRSF3, ATG5, FXR1, R3HDM2, HS1BP3, NRXN1, SIRT2, GIGYF2, TIAL1, QRICH1, RFX1, DRC4, RBM10, ECHDC1, BEGAIN, PCK2, KIAA0232, SUN1, PICK1, POU6F1, EPB41, EPN2, SETD2, GRM4, PPFIA1, KMT5B, AHCYL1, NDUFAF7, EPHA5, CACNA1G, SYNJ1, RAB30, ACAP2, INTS6L, NOL4, UBTF, ZNF638, LUC7L, MARCHF8, RUNX1T1, SHC1, CTNNA2, SCAF8, MAGI1, ADGRL3, NLGN1, FSD1L, SH3PXD2B, TARBP2, PPFIBP1, ROBO2, TSLIG3A, CCDC82, NTAN1, P3H1, PPIP5K2, CLDND1, ARHGAP23, ATG16L2, ZNF384, CAMK2A, FOXJ3, MOGS, SEMA6D, MAPK8IP3, APLP2, ADGRL2, ERRFI1, PLEKHA5, SZRD1, EWSR1, ARHGAP1, B4GALNT1, INPP4A, MAPKBP1, GTF2IRD1, ENAH, LAS1L, PRPF40B, CBLB, MLLT10, PAK3, SNCAIP, RCE1, MACROH2A1, CAMSAP3, AP1G1, KIRREL3, BEND5, ING4, HECTD2, MTO1, TUB, ST6GALNAC6, AGTPBP1, HNRNPAB, MYO1B, PDE9A, RALGPS1, KCND3, ESYT1, NAV2, PORCN, EIF4ENIF1, STRN3, RPS6KB1, SS18, CRTC1, DOCK7, TMEM161B, LRP12, DOP1A, SRGAP3, MTMR3, GTF2I, SEC16A, ARRB1, VAV2, TANC2, ANK2, IST1, HUWE1, PLEKHA6, TRIM46, HACL1, MVK, RSRC2, LPIN1, ACTN1, TENM2, PAPOLA, USP31, MEAF6, PALLD, DPY30, NAV3, FBRS, PABPC4, TMEM11, TBC1D24, MTA1, RNF8, SRCIN1, RBMS1, BNIP2, G3BP2, AAK1, ATP2B3, TMX3, CASK, CTNND2

Column: Table_1.xlsx-Fig_2B-gene_name_human
Genes (597): PPP3CA, PORCN, ZC3H18, ZC3H7A, HECTD2, ARHGAP1, CHFR, PITPNM2, YDJC, STXBP2, CLASP2, MED23, SHC1, TOM1, MLLT10, APBB2, PTPRS, STAG2, HACL1, NAV2, KANSL1, WIZ, SORBS1, KIF1B, CLOCK, G3BP2, PICK1, TACC2, ARHGAP18, SMURF2, SH2B1, CAMK1G, CCDC30, ADAM23, ESYT1, CLDND1, DPP9, BLTP1, TBC1D13, TENM2, MTA1, EXOC7, SUN1, SLC37A4, ADGRL3, DENND1A, ZNF286A, RERE, KCNQ2, DLG2, ROBO2, FNBP1, OSBPL6, SGCE, TLN1, CNEP1R1, LAS1L, DIAPH1, SLC25A19, FBXL16, CAMK2D, BRD10, ZDHHC20, TARBP2, DOCK7, PCDH19, TMEM87B, RTN4, RNF8, ELAVL4, PPIP5K2, CCNL1, TAC1, DPF2, FAM168A, MCF2L, MYO1B, BNIP2, GAPVD1, EDEM3, AKAP8, TRA2A, OXR1, SRCIN1, UBAP2, ADPGK, AKAP8L, PAN3, ZFYVE27, ATXN7L1, ATP2B3, HUWE1, NSMF, SS18, SRSF6, DDX42, DRC4, PCDH17, RCE1, TMEM161B, LMAN2L, MVK, EVI5, MAGI2, FIP1L1, NDST1, NOL4, NSD2, SGIP1, PPFIA1, HECW1, P3H1, TSR1, CLASP1, G2E3, ATE1, PBRM1, FOXJ3, SHANK1, CXXC4, RALGPS1, ABI1, UBP1, DOLPP1, ABI2, FAM13B, ESYT2, RBCK1, CEP57, MLXIP, AHCTF1, OGDH, DNAJC13, TIA1, ODF2, NLGN2, TEAD1, PTPRK, ATF2, R3HDM1, SZRD1, SLC25A25, TRMT2B, PLOD2, RBMS1, LRCH1, MADD, ARNT, NR2C2AP, ACSF3, MAP4, EHBP1, PRKCG, ABLIM2, RBM10, BRSK2, MAP7D1, EPN2, TNFRSF12A, MACROH2A1, FLNA, NAV3, TIAL1, PRPF39, LUC7L, MOSPD1, PTBP1, DAAM1, MEF2D, SYNRG, CEP43, ACACA, KCNMA1, CARMIL1, AFTPH, NKTR, RFX1, KCND3, FSD1L, RGS8, EPHA5, UHRF2, TBC1D23, CLIP1, EPB41, GPCPD1, SETD2, STK38, DZANK1, INTS6L, UBA3, APLP2, FMNL1, SENP6, MTMR3, FXR1, MPDZ, FGFR1OP2, C2CD5, RSRC2, IQSEC1, MYH10, QRICH1, ACTN4, MTFR1, NFYA, ADD1, KMT5B, UBE2H, CAMK2G, VKORC1L1, CTNNA2, CCDC82, CADM3, ATG16L2, ZC3H14, GRM4, SMAD2, RIF1, XYLT2, PSAP, COL11A1, PCK2, SRSF3, CDK8, CNOT4, RGS7, SUCO, ZNF384, NSFL1C, SLAIN1, DOCK4, SETD4, TOP3B, SPATS2L, DCTN1, GRAMD1B, MEAF6, CCSER2, MATCAP2, AGAP3, MAGI1, HS6ST2, PFKFB4, WDR35, USP37, CLK4, FNBP1L, NAF1, MCRIP2, CLIP2, NECAP1, CRTC1, FLOT2, ESCO1, GTPBP8, SRSF11, KLC1, GALNS, CPEB2, MTMR1, CACNA1A, CAMSAP3, PHF8, FMNL2, ITGA3, RAB3GAP1, TBC1D24, WNK1, UNC79, ANXA7, SEC14L2, DCAF8, MBTD1, R3HDM2, USP31, ARHGEF1, LSM14A, NADK, SEMA6C, CACFD1, KIRREL3, GTF2I, MYEF2, ASAP1, PAK3, LRIF1, RCC1, HNRNPM, TCF4, KIAA0232, MPP3, NCS1, CNOT2, PDE9A, MACF1, MOB4, RSRP1, TNRC6A, SIRT2, RBFOX3, BEGAIN, DCUN1D5, CASK, SYNJ1, ZFAND3, ARHGEF12, FNIP2, ENAH, ERRFI1, ADGRL1, SEMA6D, MAP3K4, POLB, NAXD, LCORL, SRRT, SEC31A, SOCS7, PPFIBP1, RAB30, PUF60, TNRC18, SHF, IST1, ARMC8, DIS3, CACNA1G, MTSS1, QTRT2, ST6GALNAC6, MGRN1, SRGAP3, NRXN1, MINDY3, PLPP1, RASA2, GSE1, TRIM46, MAPKBP1, ZFYVE21, TRIP12, CCNT2, SNRPA1, RGS6, BEND5, SRSF7, MTO1, PHLDB1, LDLRAD4, STIM1, SORBS2, RHOQ, GPBP1, CBFA2T3, PRPF40B, FIS1, AGAP1, ABLIM1, CARMIL2, RUNX1T1, MARK4, DLGAP4, SMARCC2, AAK1, ATP13A3, ITSN1, KLHDC10, AMBRA1, PRRC2B, ITPRID2, CIAO2A, ARFGAP1, SRRM4, SEC16A, VCAN, TSLIG3A, DNAJA3, CSTF2, LETMD1, ADAM22, FAM131A, SH3PXD2B, ELMO2, B4GALNT1, TANC2, ROCK1, RELN, CLK2, KAT5, PTGES3L-AARSD1, EIF4ENIF1, FAT1, PCM1, LMBR1L, RBMS3, HERC4, NRCAM, ZDHHC5, SNCAIP, PTK2, PLEKHA6, ATG2A, VPS26A, SHKBP1, PPP1R12A, NAV1, INTS10, FBXW11, CPNE5, MAPK8IP3, DOP1A, RGS12, NISCH, ACAP2, TNK2, ERBIN, ROBO1, DGKQ, DCTN4, SLC38A2, SDK2, GZF1, FRY, CACNB4, SETD3, NEDD4L, AGTPBP1, RBBP9, DMD, PPP4C, NLGN1, SMURF1, CYRIB, TRIO, ARRB1, STRN3, BCL9L, MFF, EPS15L1, ANK2, ARHGAP23, CAMSAP2, PATZ1, GTF2IRD1, POGZ, LRP12, UBAP2L, CTNND2, GRAMD1A, ENTR1, SSR1, CAMK2A, CDK11B, MOGS, TUT7, AP1G1, KMT5C, ELAVL2, SETD5, SLMAP, ATP11B, TMX3, TPD52L2, RBM5, ANK1, HNRNPDL, RBM26, RAPH1, ZFAND6, SIPA1L2, DDHD1, SCAF8, SNRNP70, ANKRD10, KIF21A, ECHDC1, DHX33, CDC42BPA, MAPKAP1, MEF2A, NRBP1, PPFIA2, MARK3, PABPC4, LPIN1, DPY30, KDM1A, PI4KB, HNRNPAB, ING4, CPEB4, EP400, SLC4A10, MAP3K9, FAM184A, ARHGAP21, VRK1, RIMS1, GIGYF2, AHCYL1, SPIRE1, MARK2, VAV2, KMT2B, EED, PLEKHA5, UNC5D, NRIP1, KMT2E, TUB, GRIA3, ADGRL2, ODF2L, MTMR14, HS1BP3, ACIN1, PAPOLA, CHTOP, GOLGB1, SENP5, NCOR1, PFKFB2, ZNF142, ATG5, AUTS2, UBN1, NTAN1, SAP130, RPRD2, MTCL1, TRA2B, FKBP14, CARD19, ILF3, PMM1, INPP4A, EWSR1, CTTN, ANKIB1, CBLB, UBTF, ZNF638, TMEM11, DLST, ASAP2, RAPGEF6, MARCHF7, CD200, SLIT2, ATP6V1H, MIA2, FBRS, NIN, ACTN1, ARVCF, IGHMBP2, TLK2, NDUFAF7, EMSY, PSMD5, AFF4, SUZ12, TRRAP, SYT7, EIF4G1, ATG16L1, VLDLR, SLC6A17, PTPRD, RPS6KB1, BPTF, POLR1H, EHMT1, POLDIP3, PTPRF, TPM3, FAM171A1, PALLD, NRXN2, NEURL4, GRIA4, PCBP2, CLK1, TCERG1, ABLIM3, SLC4A7, ECHDC2, MARCHF8, CRTC2, TXLNA, POU6F1, SLC66A2, ATP2B1, DNM1L, TCF12, MARK1

Column: Table_1.xlsx-Fig_3A-D-gene_human
Genes (806): KMT2C, STAU2, KSR1, LRRFIP2, ANAPC15, MPDU1, TK2, CACNA2D3, SSBP3, SBF1, BAG6, HNRNPD, NRXN2, AFTPH, TGFB2, TCF12, ASTN2, MRTFB, XPNPEP1, ATP2B4, HDAC9, TENM3, INCENP, MEGF11, CYRIB, MFHAS1, CADM1, MTCL1, MKNK1, CNOT4, LRP8, HNRNPK, USP15, KANSL1, VPS8, ARFRP1, TRIOBP, ZFYVE21, CEP20, TACC1, VKORC1L1, NBR1, PTPN12, PHACTR1, TPM3, NLGN1, NTM, NEK1, LSM14A, TFDP2, SNPH, FAM184A, GRM5, DNAJA3, PABPC4, CAMSAP2, PHF3, ERC2, UNC79, CXXC4, HNRNPR, HNRNPAB, NAV2, OXR1, TARBP2, ST7, NASP, IQCE, EIF5A, HUWE1, SRSF11, UBAP2L, PPIP5K2, TIA1, CTTN, RAB11FIP5, GPBP1, RBMS1, HMGXB4, PFKFB3, SYNRG, ANKHD1-EIF4EBP3, TRIT1, DZIP3, KAT5, SH2B1, SRCIN1, UBE2Q2, CTBP2, PCDH19, DMD, CLK1, FDXR, PSAP, FSTL5, RTN4, SSBP2, INO80E, RALYL, SDR39U1, MTSS1, FNBP1, SNRNP70, CSPP1, EFNA5, PLCB1, LUC7L3, CABLES1, SAXO6, EPB41L2, GRIA2, SMAP1, TYK2, ZNF326, PTPRF, ISCA2, ENDOV, FAM149B1, NKAPD1, CCDC136, EHMT1, PALLD, TCERG1, GTPBP8, UBE2J1, SMAD4, AAK1, PHF14, NAV3, DLG1, DCLK2, LMAN2L, DGKI, SSR1, NELL1, SAMD4A, NECAP2, KAT6A, ASPH, RAPGEF6, MAP4K4, RUNDC3B, GRIP1, DMXL1, YBX3, DIS3, LTA4H, DPF2, NAV1, MALSU1, P4HA1, ADNP, MTMR1, DIP2A, SMURF2, NEURL4, SEC16A, PSMG4, APC, BAK1, TSPOAP1, TIAL1, CARMIL2, GTF2I, ACLY, MBTD1, ST3GAL3, EPB41, KLHDC10, ARID4B, HECW1, TRAPPC6A, AGRN, PHC3, NCDN, MED24, EIF2S3, PTGES3L, PLOD2, PPIL2, ATE1, HERC4, DDHD2, AFDN, RNF149, RBBP6, RNF38, POGZ, RAPH1, CDK11B, MPV17, PLCB4, DLG3, OCIAD1, NBEA, TRIM33, NCOA1, ZFYVE9, KIRREL3, CTNNA2, GPM6B, SGSM2, CSDE1, TPD52, PKM, LRCH3, PRPF40A, ZDBF2, NRXN3, ADD1, ACIN1, CAMSAP3, ADGRL1, DTNB, PPFIA1, CACNA1E, SRC, HM13, WDR59, VTI1A, EPB41L3, CCNL1, CCDC88A, SNRK, MYO18A, OSBPL6, MSL1, MIA2, IQGAP1, DNM2, FAM193B, OGDH, PLS3, MOK, PLEKHA6, NSMF, SLC25A25, RUFY3, C2CD5, ZFTA, TRMT11, CBARP, CAMTA2, SIK3, LRIF1, HDAC7, WDR35, STXBP2, EMC1, DCAF17, LRCH1, CDK19, BRD10, CACNA1C, CHPT1, ATXN2, OTUD3, MAP2K5, GOLGA2, UBR4, INTS10, TMPO, PCM1, TAF1, TTC3, CHD2, SPTAN1, FHL1, ZC3H14, ADGRL3, EIF4H, OS9, LRRC7, VCAN, FMNL2, NT5C3A, NOL4, QRICH1, KIF21A, ATXN7, NTAN1, SCRIB, KMT2E, TTLL5, CRTC3, TRRAP, EIF4G1, INTS6L, VLDLR, GDPD5, RNF130, DYNC1I1, FMR1, WDFY2, USP37, ATRX, FNIP2, SH3GLB1, PDLIM7, RAPGEF4, MORF4L2, UBTF, SCN8A, FGFR1OP2, SCUBE1, IQSEC1, RAB3IP, WNK2, ALG9, GATAD2A, ODF2, MBNL2, SEMA3F, OSBPL9, ZMYND11, DCAF6, ADCYAP1R1, YTHDC1, TRIP12, ADGRB2, PUF60, PRKAB1, MADD, DMWD, PRPSAP2, NFASC, TP53BP1, CARS1, ZNF384, KDM6A, ARHGAP21, ALKBH3, GOLGA4, MACF1, GTPBP3, PCYT2, ARHGAP12, CLK4, GMIP, SMAD2, ATXN2L, ASAP1, SLC37A3, BAZ2B, FNBP1L, CLIP2, NUMA1, TPD52L1, AMBRA1, SLC12A2, MAST4, SLC4A1AP, BTBD6, ARHGEF1, SEZ6L2, LPIN1, RBCK1, EPHA5, UBP1, KCND3, GSK3B, ZMIZ2, CSNK1G3, METTL3, SMARCE1, CNKSR2, ATAT1, ZCWPW1, SMG1, PBRM1, ACAP2, PTPRA, MTMR14, MAP4, ARNT, OSCP1, TFDP1, ZNF12, SRCAP, MARK3, ROCK1, SERAC1, DDHD1, ITGA6, HNRNPA1, CBFA2T3, PTK2, USP14, ROBO2, EWSR1, PTPRD, SOBP, PPP3CA, AP2A1, GOLIM4, NRG1, FANCE, RHOT1, APLP2, SZRD1, TRAPPC9, ARMC2, ABI1, DDB2, MTFR1, UBQLN1, PPIP5K1, WIZ, TAFA2, PLEKHA5, SGCE, ANKS1B, MSI1, FAM168A, NRXN1, SLC25A26, EYA3, MROH1, TRIM9, SMARCC2, SHANK1, USP34, NCKAP1, RBMS3, LUC7L, TMEM161B, LRRFIP1, SPOCK1, AP1G1, PUM2, CCSER2, FN1, ZCCHC2, MPDZ, MAX, EEF1D, CLASP1, GUF1, RIC8B, LAS1L, TPM1, ANXA7, FGF13, ATP11B, NSD3, CHCHD3, ATP6V1H, MARCHF11, PTPRM, TJAP1, CLEC16A, HPCAL1, SHANK3, ZNF688, POLB, MAP2K4, GOLM2, ENAH, ERBIN, MED14, ADGRL2, ABI2, BPTF, NKAIN4, KTN1, RALY, KCNN1, UBE2H, PTPRU, MAPK8IP3, MYL6, DLG4, KLC1, TEAD1, IP6K2, PLPP1, EPC2, C1orf159, SEC24B, SH3PXD2B, SPAG9, MICAL3, CACNA2D2, DZANK1, ECPAS, STIM1, CALU, RPS6KB2, DNAJB5, DOCK11, CLASP2, GPCPD1, EPS15L1, ANK3, EMSY, ZC3H11A, ZFAND6, SIRT2, PDP1, TRA2B, PARD3, CAMK2G, DLGAP4, NEO1, MSANTD2, CRACD, ILDR2, PROM1, CLTA, SON, PXN, ITSN2, CSTF2, ASAP2, ATG16L1, SUN1, LINGO1, DDR1, SLC35B3, ALDH3A2, APP, FLNA, TMEM184B, MICU3, CCDC149, CCNL2, R3HDM1, RGL1, RAI14, MYCBP2, UNC5D, MARK2, RUNX1T1, SH3PXD2A, EML2, CLDND1, PEX5L, ACTN4, CPEB2, TTC17, ARHGEF10L, TANC2, ARVCF, SEMA6A, ZNF207, YAF2, PTPRG, CPNE1, RIPOR2, CADM3, RCOR3, NPAS3, BNIP2, ANXA6, COL11A1, AP3S1, CD47, TRPC1, KIF1A, PTPRZ1, RELCH, PARP11, SLIT2, LRCH2, STAG2, NME6, FBXW11, CDC42BPA, EDRF1, SEC24C, PTPRS, OSBPL1A, CPEB4, MEAF6, CNOT2, RHBDD2, DNAJC25, ACBD5, PSTK, SPOPL, COBL, ARRDC1, NEIL1, ARFGAP1, DPF1, TRIM46, PAK3, PI4KB, TENM4, ARHGAP17, DLG2, BCAS3, NCOR1, AGAP1, MCF2L, PEX5, ZDHHC16, KAT7, FXR1, NR2C2AP, BBS9, NUMB, NRG3, SYT7, ILF3, PHC1, ATP9B, DCTN1, FAT3, ANKRD24, CCDC82, SH3GLB2, MON2, MTA1, HS6ST2, MYEF2, NIN, KIAA0513, ANKRD17, PACSIN2, PIKFYVE, VEGFA, ENTR1, PKN2, EXOC7, G3BP2, DOCK7, KCNQ2, RBFOX2, RAPGEF1, CRIM1, EP400, FOXJ3, PTBP1, RPS6KA3, MIB2, DMTN, GPHN, EZH2, CLTB, FRYL, FMC1-LUC7L2, PAPOLA, ATP2B1, EXOC1, CADPS2, GAS7, ACSF3, ZYX, NSD2, UNC13B, ALCAM, ARHGEF40, GIT2, CADPS, SEMA6D, HSF1, SNAP25, PAG1, ARHGAP32, PTPRK, CCDC85A, SETD3, CASK, RNF138, SIDT2, ACTR3B, SF1, MPRIP, RGS7, ADD3, BRSK2, TACC2, CRTC2, SLMAP, RAP1GDS1, TBC1D23, FAM110B, CAMK2D, KDM2B, ICMT, DCLK1, PHLDB1, GYG1, NNAT, PLA2G6, MAP4K3, KIAA1191, GFRA1, STRN3, GSE1, BICD1, CEP295, DUSP15, SLC4A10, SLC9A5, MAGI1, FAXC, GALT, WDR73, SIPA1L2, ANK2, AP1G2, RPN2, TLK1, GRIA4, GRIPAP1, TNK2, OPA1, DENND5A, ZCCHC17, PCNX1, YAP1, CAMSAP1, USP28, ITSN1, THRAP3, R3HDM2, NLGN3, KIF1B, KCTD17, PHKB, CAMK2B, ERGIC3, WDR7, UPF3B, MFF, INPP4A, SORBS1, EIF4G3, FAM135A, ADAM22, P3H1, ADAM23, PCSK7, SETD5, NRCAM, PPP6R3, CARMIL1, SNX29, SLC38A10, KIFC3, TCOF1, ATG16L2, PPFIBP1, PRPF39, SORBS2, FAT1, TPD52L2, NRBP1, SNAP23, PNKP, AHCTF1, MLLT1, RIMS1, ITGA3, FMNL1, RIMS2, FEZ2, EML4, MYO6, ARPP21, NPR2, NAGA, CYLD, EVI5, TNRC6A, PHF8, RALGPS1, PCDH9, WASF3, STX3, FCHSD2, CHTOP, PALM3, FLOT2, SYNJ1, KDM1A, ACTL6B, RSRC2, TAFAZZIN, EIF4ENIF1, MCAM, PBX3, RTN3, DNAJC13, DOCK4, TRPT1, NMT2, SRPK2, OSGEPL1, SYNCRIP, CSRNP3, AP2B1, CTNND2, WNK1, AFF4, PXDN, NAP1L4, TNRC18, GRIK1, AP1AR, FGFR2, PHF20L1, SYNGAP1, BACC1

Column: Table_1.xlsx-Fig_3A-D-gene_name_human
Genes (805): RNF149, WNK1, STX3, APLP2, ASAP2, EMC1, INPP4A, ZNF384, PKM, SNRNP70, G3BP2, EPC2, ZC3H14, SEZ6L2, DLG3, MTSS1, SORBS2, PSAP, ATP6V1H, ALG9, TACC2, TFDP2, TJAP1, C1orf159, NELL1, EYA3, ABI2, DUSP15, PTPRA, ATAT1, ITGA3, NAV3, CCDC136, ZDBF2, ZNF207, TP53BP1, SMAD2, GTPBP8, FANCE, MICAL3, TPD52L1, CTNND2, USP28, ZDHHC16, WASF3, ALKBH3, DZANK1, RSRC2, PTGES3L, CACNA2D2, ACSF3, LRCH3, SNX29, ADD1, NCDN, DDHD2, DMTN, ANKRD24, CADPS2, WDR35, NMT2, DCAF17, GSE1, AAK1, ITGA6, PHLDB1, CLASP1, EPHA5, CYRIB, KCNQ2, MAP4K3, SH3GLB1, SMARCE1, OSBPL6, PLCB1, LTA4H, LINGO1, TRAPPC9, FLNA, ZCCHC17, ERC2, FEZ2, FLOT2, PNKP, CLEC16A, BRD10, EVI5, FCHSD2, PLPP1, PDP1, ARHGAP12, TAFA2, MTMR1, CLDND1, KDM1A, MLLT1, GOLM2, RPN2, KIF1A, RIMS1, TACC1, FMR1, APC, ANKHD1-EIF4EBP3, SYT7, ACIN1, SMARCC2, ERGIC3, KIF1B, DNAJC13, MROH1, EML2, EWSR1, MPRIP, DOCK7, CSTF2, MSI1, NFASC, PRPF39, DCTN1, MAST4, HDAC9, INTS6L, YAF2, SPOPL, MPDU1, EIF4G1, ARNT, NEURL4, SLC9A5, NPR2, PTK2, CLASP2, PCDH19, TNK2, R3HDM1, FBXW11, PLS3, NLGN1, COL11A1, ARFRP1, MCAM, CABLES1, PCNX1, MFF, PHF8, ZMYND11, LRRFIP1, ENDOV, ATXN2, PARD3, ADAM22, PAPOLA, AHCTF1, GTPBP3, KIAA0513, R3HDM2, CADM3, NCOA1, KMT2C, RAPGEF1, MSL1, EXOC7, CAMK2B, RUNX1T1, GOLGA4, HUWE1, ARMC2, MOK, KLHDC10, FGFR1OP2, SNAP23, CALU, MYEF2, CARMIL1, CCNL2, HNRNPD, NLGN3, KAT6A, SOBP, PLEKHA5, PBX3, CCDC85A, PEX5L, PABPC4, MADD, ADNP, DOCK4, NME6, GRIA4, ROCK1, UBTF, KIF21A, UNC79, ILDR2, UBE2Q2, HM13, MACF1, ODF2, NNAT, ZNF12, OSBPL9, DCLK1, LRCH2, SLC4A10, LMAN2L, RUNDC3B, LRIF1, DMXL1, CADPS, PIKFYVE, GSK3B, PBRM1, LUC7L, TNRC18, INCENP, EIF4ENIF1, PHC3, TFDP1, AGRN, SNAP25, SH3PXD2B, ZMIZ2, SEC24B, DPF2, CEP295, PHF3, RGL1, FDXR, SERAC1, DCLK2, ANK2, RAP1GDS1, DPF1, DLG4, TRA2B, CHPT1, CLTA, DLGAP4, TPM3, SBF1, RAPGEF6, BICD1, MTCL1, MIA2, POGZ, FNBP1L, STAG2, NUMA1, ZNF688, PUF60, ZYX, SAMD4A, ASPH, SRSF11, NEO1, PCYT2, FNBP1, SCRIB, BBS9, TRIOBP, MARCHF11, CSPP1, EML4, PPP6R3, GUF1, NSMF, ALCAM, NRBP1, ACTL6B, TEAD1, ZFTA, SEC16A, SIPA1L2, CTBP2, EPB41L3, NRXN3, DDB2, UBE2H, ROBO2, MEAF6, HS6ST2, DNAJB5, PHC1, DGKI, HNRNPK, TTC17, TPM1, NRG1, NCKAP1, CLIP2, OSCP1, NIN, FSTL5, STRN3, EMSY, DDHD1, GRM5, TRPC1, ADGRL2, FAM193B, NAP1L4, NBR1, SAXO6, KCND3, PAG1, PALM3, GATAD2A, SUN1, PRPSAP2, ZFAND6, SZRD1, LRRFIP2, SIDT2, LAS1L, MAP2K4, PLEKHA6, CRTC3, OSGEPL1, SH3GLB2, RAB11FIP5, SLMAP, MYO18A, MTA1, NBEA, DNAJC25, PAK3, STAU2, ANXA7, ECPAS, TYK2, CSDE1, ZC3H11A, ATG16L2, SEMA6A, RPS6KB2, GPCPD1, PSMG4, POLB, PPIL2, MBTD1, BAG6, RIMS2, ACBD5, PARP11, SF1, TMEM184B, CPNE1, SLC37A3, WDR59, ATP2B1, TAF1, TRIM46, GTF2I, CAMK2D, MPV17, CAMK2G, EHMT1, SGCE, ST7, MIB2, AFF4, SLC4A1AP, MAGI1, VCAN, CCDC82, MALSU1, KAT7, TGFB2, ATP2B4, MEGF11, VEGFA, TLK1, SLC38A10, PI4KB, ADCYAP1R1, CCNL1, NPAS3, ASTN2, EDRF1, HERC4, ARHGEF10L, ATRX, FMNL2, RBMS1, TRIT1, ADGRL1, PPP3CA, SIK3, KIFC3, ARHGEF1, SLIT2, CAMSAP2, GRIP1, NEIL1, WDFY2, TENM4, PLCB4, ANKRD17, FAT3, DLG2, SDR39U1, PTPRD, P4HA1, TBC1D23, CACNA2D3, ATG16L1, HPCAL1, BCAS3, SYNCRIP, ACLY, OPA1, MCF2L, CARMIL2, FN1, DOCK11, NSD3, HECW1, CHTOP, NAV1, ADAM23, BAK1, MARK2, SYNGAP1, INO80E, ILF3, PRPF40A, SSBP3, GPM6B, KIRREL3, AP3S1, DMD, UBE2J1, MAP2K5, MICU3, NSD2, RALYL, TRIM9, WIZ, RAI14, TCERG1, RNF138, TRRAP, SRPK2, SNPH, LPIN1, UBR4, PCDH9, ARVCF, RHBDD2, USP14, CCDC88A, MON2, ZFYVE21, QRICH1, RALGPS1, SMURF2, PHF14, MYL6, SRCAP, OGDH, PRKAB1, SCUBE1, MORF4L2, USP15, GDPD5, MYCBP2, PTPRF, RELCH, SEMA6D, RGS7, CAMSAP1, FGF13, KLC1, SLC25A26, RTN3, GMIP, DNM2, TRIP12, PTPRU, CXXC4, ARHGEF40, OXR1, IP6K2, CRACD, PTPRK, ARPP21, ARHGAP17, PHACTR1, ARFGAP1, NAGA, CYLD, FHL1, UNC13B, LUC7L3, CAMTA2, EEF1D, ATXN7, CEP20, NRCAM, OSBPL1A, SH3PXD2A, KAT5, FOXJ3, SGSM2, MTMR14, NR2C2AP, ST3GAL3, ATP11B, PCM1, RBMS3, CCSER2, THRAP3, FXR1, PPFIBP1, CLTB, VTI1A, EXOC1, EP400, SCN8A, ATXN2L, ARHGAP21, ATE1, SRC, KIAA1191, FGFR2, EPB41, PDLIM7, HNRNPA1, IQCE, SYNRG, SON, RAB3IP, HDAC7, AP1G2, UBQLN1, PSTK, RBCK1, PPFIA1, DIP2A, CBARP, ITSN1, AP2A1, RNF38, DLG1, NKAIN4, PEX5, NTAN1, SLC35B3, RAPH1, VKORC1L1, BPTF, MRTFB, YBX3, PALLD, CDC42BPA, ASAP1, ALDH3A2, PACSIN2, CACNA1C, CRIM1, CSNK1G3, EFNA5, PHF20L1, FAM110B, CLK4, EIF4G3, ARHGAP32, NASP, PHKB, NCOR1, ACAP2, MAPK8IP3, OTUD3, RALY, CARS1, ADGRL3, TIAL1, RBFOX2, TRPT1, CDK19, HNRNPR, KDM2B, SHANK1, XPNPEP1, EIF5A, ARRDC1, RPS6KA3, VPS8, IQSEC1, EZH2, MYO6, GALT, SEMA3F, PCSK7, C2CD5, MAX, UPF3B, RTN4, TPD52L2, ENAH, VLDLR, SYNJ1, CD47, NOL4, ATP9B, ACTR3B, SEC24C, GRIA2, SHANK3, CDK11B, CPEB4, MPDZ, PTPRG, EIF2S3, APP, GFRA1, FAM168A, PLA2G6, GIT2, GYG1, NRXN1, AP1AR, SMG1, CHD2, AFDN, NECAP2, SH2B1, ABI1, DYNC1I1, MAP4K4, MARK3, IQGAP1, KMT2E, LRP8, SPAG9, BACC1, ACTN4, PTBP1, ADD3, PTPRZ1, PLOD2, FMNL1, AP2B1, AFTPH, COBL, PPIP5K1, BTBD6, YTHDC1, TRAPPC6A, GPHN, GOLGA2, TCOF1, BNIP2, LRRC7, TENM3, CLK1, LRCH1, TRMT11, NEK1, SNRK, FNIP2, GRIK1, TMPO, ANKS1B, PXN, CCDC149, RNF130, HNRNPAB, RIC8B, ERBIN, MAP4, NAV2, NUMB, NRG3, DNAJA3, PUM2, SSBP2, MTFR1, TRIM33, SETD3, TK2, KANSL1, KSR1, BAZ2B, SLC25A25, KDM6A, USP34, CASK, SORBS1, NTM, HSF1, SRCIN1, CHCHD3, ZNF326, ZCWPW1, MBNL2, TNRC6A, KTN1, SSR1, CPEB2, TANC2, PTPRM, WDR7, OS9, USP37, AP1G1, MKNK1, AGAP1, INTS10, NRXN2, EPS15L1, METTL3, GOLIM4, KCTD17, TARBP2, RIPOR2, ARID4B, SMAP1, EPB41L2, CSRNP3, TSPOAP1, LSM14A, DMWD, GPBP1, SLC12A2, DCAF6, DZIP3, CAMSAP3, P3H1, RHOT1, SPOCK1, ANXA6, OCIAD1, DIS3, STIM1, FAM135A, ENTR1, PXDN, NKAPD1, SPTAN1, PTPN12, CRTC2, SETD5, CNOT4, ADGRB2, AMBRA1, CNKSR2, BRSK2, TPD52, DDR1, TMEM161B, MFHAS1, RAPGEF4, EIF4H, ITSN2, STXBP2, ISCA2, YAP1, PFKFB3, ANAPC15, MED14, ZCCHC2, CADM1, MED24, DTNB, PTPRS, RCOR3, FMC1-LUC7L2, FAM149B1, FAM184A, GALNT13, NT5C3A, GRIPAP1, CACNA1E, RBBP6, TIA1, CTNNA2, WDR73, MSANTD2, DENND5A, PROM1, CBFA2T3, RUFY3, TTC3, SIRT2, UNC5D, UBP1, ANK3, PPIP5K2, CTTN, UBAP2L, TCF12, CNOT2, ZFYVE9, FAT1, TTLL5, FRYL, WNK2, ICMT, SMAD4, FAXC, PKN2, KCNN1, HMGXB4
